Paper: PMC11861728
Gene lists read by software from the paper's tables and supplementary files (Rummagene). Names were converted to human gene symbols, whatever the organism studied; row order is not kept.

Column: vetsci-12-00183.nxml-Table_1-Gene
Genes (45): SPEN, MIS18BP1, COPS5, SRSF5, MED30, SETD1A, NOC2L, CDK2, CHEK1, RUVBL1, ECD, DHX38, TBL1X, SMC2, SUZ12, OTUB1, CBX5, OIP5, HDAC1, VPS72, SMARCA5, HASPIN, ZZZ3, NAP1L1, PCNA, SNAPC4, AURKB, GTF2B, PLOD2, UBE2A, RSF1, TFDP1, RCC1, ACTL6A, NCOR1, CENPA, SRSF2, KDM8, RBPMS, USP7, GTF3C4, SRRM1, DDX17, TAF8, BAZ1A

Column: vetsci-12-00183.nxml-Table_2-Gene
Genes (17): TTK, FANCE, CDK12, TOP2B, FANCD2, PI4KB, POLE, NFKBIA, HSP90AA1, CCND3, MYBL1, USP5, BCL2L1, FANCC, CDK2, RPTOR, GMPS
